Paper: PMC8355908
Source: Rummagene, which extracts columns of genes from supplementary tables. Genes are given as human symbols even where the study used another organism, and not in the table's order.

Column: main.nxml--Targets
Caption: genes for 7 miRNAs showing change of expression in chronic phase CML were selected (**Table 4**)  The miRNA and predicted targets containing target sites were further studied according to the PCT values in signaling pathwayE2F3MAPK8BCRCRKKRASCBLTGFBR2CCND1RUNX1P53CDKN1B
Genes (11): E2F3, BCR, CBL, RUNX1, CRK, CDKN1B, MAPK8, CCND1, TGFBR2, TP53, KRAS
